Source: Rummagene, which extracts columns of genes from supplementary tables. Genes are given as human symbols even where the study used another organism, and not in the table's order.

Genes (28): KDR, HTT, FKTN, LMNA, NBN, STAT3, CTLA4, BTK, TNFRSF1B, MYBPC3, GYS2, SMN2, LRP8, HBB, MDM4, CEP290, IL10, ATXN3, MSTN, APOB, DMD, CLCN1, FLT1, IL1RAP, BCL2L1, USH1C, ERBB4, TTN
Column: gkw533.nxml--Target_gene
Caption: SSOs that have shown promise in vivo in the treatment of disease/pathological conditions (Table **1**)  Splice-switching antisense oligonucleotides with activity in vivo. Examples of the most advanced SSO for each target are representedHBBFKTNLMNACEP290CLCN1USH1CBTKLRP8CTLA4BCL2L1ERBB4MDM4STAT3IL1RAPTNFRSF1BFLT1KDRSMN2MYBPC3TTNDMDNBNIL10HTTAPOBMSTNGYS2ATXN3

Paper: PMC5001604
